Gene lists read by software from the paper's tables and supplementary files (Rummagene). Names were converted to human gene symbols, whatever the organism studied; row order is not kept.

Genes (9): ASXL1 BCORL1 CEBPA DNMT3A IDH1 IDH2 NPM1 NRAS TP53
Column: curroncol-32-00294.nxml-Table_2-Common_Molecular_Mutation

Paper: PMC12192008
